Paper: PMC11806879
Gene lists read by software from the paper's tables and supplementary files (Rummagene). Names were converted to human gene symbols, whatever the organism studied; row order is not kept.

Column: 40246_2025_Article_720.nxml-Table_1-Gene
Genes (11): CYP2B6 CYP2C19 CYP2C9 CYP2D6 CYP3A5 DPYD F5 SLCO1B1 TPMT UGT1A1 VKORC1
